Gene lists read by software from the paper's tables and supplementary files (Rummagene). Names were converted to human gene symbols, whatever the organism studied; row order is not kept.

Genes (7): PAX8, SMARCB1, DMPK, RENBP, BRD2, CFI, RELN
Column: fruro-05-1582675.nxml-Table_1-CASE

Paper: PMC12327315
